Source: Rummagene, which extracts columns of genes from supplementary tables. Genes are given as human symbols even where the study used another organism, and not in the table's order.

Genes (60): AIDA, APLN, ARHGAP32, ATP1A1, ATP8B2, ATXN1L, CDR2, CNOT4, COA3, DEAF1, DELE1, DENND1C, DNA2, DOK1, EIF3I, EPHA4, FARSB, FOXO4, HIF1AN, HSPB7, IFFO1, IGSF10, IL17RC, KLHL11, KLHL9, LAT, LYRM4, MED28, MTAP, MVP, MYO1F, NXT1, PPP3R1, PRDM5, PTPN18, PXN, RMDN2, RPRD1B, RRN3, RWDD2B, SCN9A, SELENOS, SGTA, SLC24A3, SLC25A40, SNUPN, SOX7, SPOP, SRSF8, STX10, STXBP3, SYS1, TANGO6, TMEM255B, USP35, VAMP3, WASF2, WDR7, ZNF407, ZNF589
Column: Supplementary_Data2.pdf-294-ERCC2

Genes (58): BCOR, CARD6, CC2D2A, CEP70, CHCHD5, CLEC2B, CR2, CUL4B, DDX1, DDX51, DGLUCY, DIDO1, DMTF1, DOCK2, EIF1, EREG, EVA1B, FBXL4, FBXO46, FCGR1A, FIZ1, FUT1, ING3, KLF8, LAMB1, LGALS8, MAPK14, MFAP3L, MYBBP1A, MYCL, NAA38, PDCD4, PDE12, PMVK, POU2AF1, PTPN3, PYCR1, RHOU, RRP7A, SEMA4C, SLC1A5, SLC7A1, SLC7A8, SNX10, SP110, TEAD4, TNRC6C, TRIM23, TSKU, TSPOAP1, TTLL3, TUSC2, UBAP2L, UPF3A, WWC1, ZFHX4, ZNF579, ZSCAN2
Column: Supplementary_Data2.pdf-295-FNDC10

Genes (58): ABLIM3, AIP, AKAP8, ANKRD36, ARHGDIA, BCL2L12, BOC, C1GALT1C1, CCDC102A, CCDC6, CNKSR2, COL17A1, CYP2U1, DAPK2, DHRS7, DNAJC9, DPEP2, DUSP10, EDNRB, FGFR2, GJC1, HLA-DOB, IARS2, ISOC1, KDM2B, KHDRBS3, KIT, LANCL1, MAPRE3, MARF1, MBNL2, MYPOP, OTUD4, PHF8, PHKA2, PLEKHH1, PRSS16, PTN, RASA3, RNASEL, RORA, SF3B1, SH2D3A, SIDT1, SLC29A3, SPATA6L, TK2, TM9SF2, TMEM14C, TMEM52, TNFSF14, UBE3A, VPS41, WDR89, WHR1, ZBTB47, ZNF526, ZNF689
Column: Supplementary_Data2.pdf-296-LAMC3

Genes (59): ACCS, AFF1, ANKRD9, ATXN7L3, CACNG4, CCNH, CDCA7L, CWC22, DDX6, DYRK2, ESYT2, F2RL1, FAXDC2, FEM1C, FOXO6, FRS3, GTPBP10, HDDC2, HMGXB4, INO80D, KMT2D, KRT7, LRRC3, MATR3, NCK2, NOSTRIN, OSR1, PDE8A, PDGFRB, PLXND1, PNKD, RAB3GAP1, RANBP2, RANBP3, RAP2C, RAVER2, RNF111, RPUSD4, SACK1H, SAMTOR, SCN7A, SHISA5, SLIT3, SMPD2, SPINK1, SPRED2, ST8SIA4, STARD9, TMEM106A, TMEM170B, TMEM201, TMEM80, TRIB3, UQCRB, WDR36, WNT3A, ZBED1, ZBED8L, ZXDB
Column: Supplementary_Data2.pdf-297-ZNF749

Genes (60): AFTPH, ALKBH7, AP4B1, APBB2, ARHGAP45, ATP6V0B, BABAM2, CASR, CC2D1B, CDPF1, CHD1, CLDN18, CNR1, COL13A1, CSTA, CUL9, DYNC2H1, EGFL6, ELAPOR2, ELP5, FAM120C, GABPB2, GRN, HDAC11, HEPH, IL34, ITGAV, KIAA1671, KPNB1, METAP1, METTL13, MPP1, MS4A4A, MTSS1, NLK, NLN, NOTUM, PAFAH1B2, PAK6, PHB2, PMF1, POLR1H, PPP1R12A, PRCP, PRPF19, RALGPS2, RBM6, SEC31B, SLC45A4, SULT1A1, SVIL, TARBP2, TAS2R5, TMEM39B, TMTC2, TMTC4, TRIP10, XPO6, ZNF304, ZNF568
Column: Supplementary_Data2.pdf-298-MAP1S

Genes (58): ABHD3, APOBEC3G, ARHGAP30, ATF7, BMP1, CCL22, CHML, CLSTN1, CYTH2, DKC1, EFS, ESCO1, FERMT3, FGF13, FMNL1, G6PC3, GULP1, HECTD2, HIF1A, HNRNPA3, HSP90B1, HSPA2, IRS2, JAGN1, KLHL7, MFHAS1, MMADHC, MTCL3, NCOA3, NPM3, NSL1, PACS1, PAQR3, PJA2, PLXNA4, POFUT4, PPIG, PPT1, PTTG1IP, RASGRP2, RMC1, ROM1, RYK, SH3D19, SMIM29, SP3, STOML1, SUSD4, TEX2, TEX264, VWA8, XRCC1, ZCCHC17, ZNF544, ZNF638, ZNF667, ZNF75D, ZNF853
Column: Supplementary_Data2.pdf-299-RIN2

Genes (59): ANKH, APBB1IP, ARL4D, BMI1, CAPN7, CD79A, CLIP4, CNPY4, CORO7, CTNNBIP1, DMAP1, DNASE1L3, DOCK1, DSTN, EDIL3, ELK3, EXOSC7, FCMR, FLT3LG, GZMB, HACD4, HEBP1, HEXA, IDE, KIF13B, LIG4, LRRN1, MKNK1, MMS19, NPTX1, NUP133, PEPD, POFUT2, PPP2R5B, PRXL2A, PSMB6, PYURF, R3HCC1, RAB26, RETREG1, SECISBP2L, SLC16A5, SLC2A12, SMAP1, SNIP1, SOWAHB, SPHK2, TACR1, TGFBRAP1, TMEM106B, TMEM192, TSPAN4, TTC19, UBE2A, UQCRC2, ZMYND11, ZNF155, ZNF649, ZNF74
Column: Supplementary_Data2.pdf-300-ZC3H13

Genes (60): AKAP11, AP5Z1, ASH2L, ATPAF2, BIN2, CCDC22, CLBA1, CLN6, CLTC, CNTROB, CPE, CRCP, DRG2, DTX2, DYRK1B, EPS8L1, FKBP5, GALK2, GGACT, GLUD1, H4C9, HMGN3, HSD17B14, KCNQ4, KDSR, LAMA4, MAOB, MECP2, MED20, MFNG, MKRN1, MRGPRF, MYO15B, NDUFAF3, NLRX1, PALMD, PCDH12, PHF21A, PIP4K2A, PLXNC1, POP7, PPP1R10, RAB11FIP2, RAB8B, RC3H1, RNF43, SCIMP, SKIC2, SLC10A7, SLC25A11, SPTSSB, STAMBPL1, TBC1D10C, TCTN3, TGOLN2, THRAP3, TIMP2, TRIM44, ZMYND15, ZSCAN30
Column: Supplementary_Data2.pdf-301-LARS2

Genes (60): ADAMTS6, APEX2, BAG1, BBS7, CASP9, CD58, CDAN1, CHMP7, COL6A6, CPTP, CTR9, DGKA, FAM3A, GCLC, GLI1, GMPPB, GPRIN1, GRPEL2, IL11RA, ITIH2, JAM2, KCNAB2, KHSRP, KLHL8, LPGAT1, LRRC37A2, MACROD2, MBOAT1, MCUR1, MORC4, NDST2, NPAT, OSBPL6, PEAK1, PGM1, PIP4K2B, PITPNB, PLAG1, PTPRJ, PTRHD1, RBM43, REXO1, SCNN1B, SH3PXD2B, SLC16A9, SLC4A8, SNCA, SPRYD3, SULF1, SUPV3L1, TAF4B, TMEM160, TMEM181, UBIAD1, UBR1, VMA12, WBP11, ZDHHC3, ZNF10, ZNF580
Column: Supplementary_Data2.pdf-302-UAP1

Genes (59): AMACR, ANKRD40, BCLAF1, BEND3, BMERB1, BORCS7, CDKL5, CHST14, COMMD3, CSNK1G3, CTNND1, D2HGDH, DLL1, FOLR2, GALNT17, GK, GLDN, GMIP, HDAC9, HGD, HMGCR, ITGBL1, KCNIP3, KIAA1143, KIN, LCAT, LCP2, LILRB2, MAN2B2, MCTP2, MED23, NOTCH4, NRBF2, OTUD1, P3H1, PHKA1, PHLDB3, PHRF1, PLEKHA4, PRKAR2B, PRPSAP2, PUS1, RCL1, RNF167, SEC22C, SH3RF1, SLC25A44, STK16, TANC2, TRIM47, TRIP12, TRPS1, TSPAN14, UCK1, WDFY1, ZFPM2, ZNF324, ZNF576, ZSCAN31
Column: Supplementary_Data2.pdf-303-PPP1R8

Genes (58): ACTN1, ACTR3C, ADAM28, ANKRD50, ATOSA, BCHE, BCL11A, BLOC1S6, CAB39L, CACTIN, CBL, CBR4, CD69, CEP57, CEP95, CNRIP1, COL8A2, CTSC, CTTN, CYP1B1, EEF1E1, FBXO2, FOXF1, FRY, FZD2, GFER, GLYCTK, GOLPH3L, HAX1, HOOK2, HSF4, KLHL23, MAP3K2, ORC2, PARP9, PPP4R3A, PRKRA, PRPS1, RND3, SCX, SEPTIN6, SIAE, SLC6A14, SLCO3A1, SPIN4, STAT2, SYT11, TFAP4, TMEM101, TOP1MT, TTBK2, TTLL1, WRNIP1, XK, ZNF280D, ZNF347, ZNF446, ZNF584
Column: Supplementary_Data2.pdf-304-DEGS1

Genes (60): ANGEL2, APOOL, ARIH2, ATE1, B3GLCT, BCL6B, CAND1, CASS4, CCL4, CDC42EP5, CMTR2, COMMD4, DEDD2, DLL4, DNAJA1, DVL2, ECSCR, FES, FOXJ2, GDI1, GDPD1, GLOD4, GPC5, GUCA1B, HSPA9, IL16, JAM3, KLF7, MBD3, MOAP1, MSANTD3, NR2C2, NUDT8, P2RY14, PARVA, PCSK6, PDHA1, POLR1A, PPAN, PPARD, PRDM11, RASSF2, RIOK3, SCARA5, SDS, SEMA4F, SLC20A1, SLC2A3, SLC35A2, SOS1, ST6GALNAC4, TMX3, TNFSF13B, TRIM55, TSR1, UAP1L1, UBXN6, WAPL, ZNF317, ZNF546
Column: Supplementary_Data2.pdf-305-AKT3

Genes (58): ACSF2, ACTR3, AMDHD2, ANKDD1A, ANKRD16, ARL6IP6, CD6, CNST, DALRD3, DCUN1D4, DNAJC8, EFL1, ELOVL7, ETV6, EVPL, FAM184A, FGFR4, GDPGP1, GEMIN7, GPLD1, GRIN2A, H1-0, HECTD1, HEG1, HLA-A, HSDL1, ISG20, JDP2, LGALS4, LIX1L, LYSMD2, MUS81, NBDY, NBPF1, OCRL, OPA3, ORC4, PCOLCE2, PEX19, PHF12, POU5F2, PTGIR, PUM2, RCN1, SKAP2, SNX9, SOX12, SPSB3, STEAP2, TMEM38A, TRMT61A, TRPM2, VPS26C, VPS39, ZNF248, ZNF441, ZNF608, ZSWIM5
Column: Supplementary_Data2.pdf-306-GBP1

Genes (58): ABCC10, ADORA2A, AMOTL2, APPL1, ARFIP2, ARID3B, ARL4C, BMPER, CALR, CAMK1, CD27, CDKN1A, CLCN4, CMKLR1, COX18, CSAD, CTC1, DGCR6, DLG4, DNAJB14, DVL1, EFNB1, EIF2D, ETFRF1, EXOC4, FOXL1, GET1, GP1BB, GPATCH4, HDAC3, HIVEP2, KCMF1, KCNQ5, MEX3C, MIER2, NDUFAF1, NLRP1, NOP16, PDIA3, PDZD8, PSMD1, PTGES2, RAD17, RBM3, SNPH, SPARCL1, THADA, TNFAIP2, TPBG, TRIM24, UBOX5, YLPM1, YPEL2, ZC3HC1, ZNF25, ZNF41, ZNF585B, ZNF668
Column: Supplementary_Data2.pdf-307-CRLF1

Genes (59): AIF1L, ALS2, ANAPC5, ATAD3C, ATP2A3, BCS1L, BLNK, BRINP1, CCDC159, CD84, CRELD1, CRYBG3, DAGLB, DMXL1, DYRK1A, EML1, FCGR2B, FLT4, GPR162, HS3ST2, KCNE3, LIF, MAPK8IP3, MEX3B, MITF, NELL1, NRCAM, OMA1, PCBP3, PELI1, PLIN2, PLXNA1, PNPO, PPL, PRKCA, PTCH1, RASSF8, RGS3, RP9, SEPTIN2, SHROOM1, SPR, STARD8, SUGT1, TAF11, TMEM220, TMEM250, TNFSF15, TRIM39, TSLP, TTC38, TYK2, UBE2G1, UBN2, UGGT2, YIF1B, ZBTB16, ZNF146, ZNF260
Column: Supplementary_Data2.pdf-308-TMBIM4

Genes (59): ACOXL, ADAM15, ADAR, ARHGEF10, ATG16L2, ATRX, B4GALT3, BAAT, BYSL, CA4, CCDC30, CCR1, CFAP44, COASY, CTH, DUS3L, DUSP2, ELF4, EPC2, FCGR3B, FSTL4, GNA13, GNAQ, GPER1, HPS6, HSF2, IMP4, JAK2, LAPTM4A, MCEE, MSH5, NANOS1, NELFA, OARD1, P2RY11, PCNX3, PI4K2A, PIGV, PXYLP1, RAB20, RNF213, RTF1, SLAMF8, SSBP1, TACC2, THBS3, TMX4, TOE1, TSC22D3, UBE2Z, USP25, VSNL1, WDR82, WIPF2, ZC3HAV1, ZNF644, ZNF846, ZSCAN21, ZSCAN9
Column: Supplementary_Data2.pdf-309-GTF3C3

Genes (58): ADPGK, ANKZF1, APOH, ATP2B1, BTN2A1, CAPN10, CHD7, CHMP4C, CLUL1, CPLANE2, DMXL2, DNAH1, DNPH1, ECI2, EEIG2, EVI2B, EYA3, FASTKD2, FBXL19, FHIP2B, FIG4, FNDC3A, FUBP1, FZD5, GART, GNL3, GPR132, ILDR1, ING1, LIG1, MAPK11, MECR, MUC4, NACC2, NECAB1, PC, PDIK1L, PGPEP1, PPCDC, PPM1D, PPP1R1B, PTPN9, RAB23, RDH14, REV3L, RPRD2, SEMA5B, SLC19A2, SLC25A24, SLC26A2, SMARCA1, STRADA, TAMALIN, THTPA, TIMCC, UROS, ZDHHC17, ZNF445
Column: Supplementary_Data2.pdf-310-PAAF1

Genes (59): ABLIM1, APOC2, ASB1, CAD, CBLC, CD40, CDKN2AIP, CDRT4, CELSR1, CREB1, CRLF3, CST5, DDX10, DHRS12, EIF5B, EPB41L2, FBXO17, GALC, GAS1, GCNT2, GPR183, HCK, HNRNPD, HOOK1, INPP5A, KRABD3, LIFR, MAP4K1, MED7, NAXE, NPL, OSGIN2, PLCB4, PLIN3, PRRC1, PSMD6, PTPN14, PWP2, RAPGEF3, RAPH1, SNX17, SOX18, SPTBN4, TAF1A, TARS3, TFEC, TMEM120A, TMEM200A, TMEM278, TNKS2, TNPO3, TPR, TSC2, USP46, USP6NL, VCAM1, YTHDF1, ZMYM2, ZNF768
Column: Supplementary_Data2.pdf-311-FGFR1OP2

Genes (59): AASDHPPT, ABCF2, AQP7, BMAL1, BRD4, CCAR2, CCDC120, CCS, CDCP1, CDH26, CETN3, COPS7B, DIS3L2, DOK3, ELF2, ERBIN, FMO3, FPR1, GZF1, HSBP1L1, ISCA1, KIF9, LMBRD1, LRRC4B, LSM10, MAD1L1, MYO1E, MYO5B, NDUFA1, NHERF1, NOP14, NUP153, NUP214, P2RX7, PAK1, PCDH1, PCGF5, PCMTD2, PHF10, PLAUR, POMGNT2, POU6F1, PRKCSH, QRSL1, RABAC1, RASL11A, RCHY1, RTKN, SACK1G, SNRPE, STK36, STXBP6, TGFBR1, TIPE2, TMEM177, UFSP2, ZNF284, ZNF471, ZNF776
Column: Supplementary_Data2.pdf-312-RUSC2

Genes (60): ABHD14B, AGGF1, ALG6, AMPD2, ASXL2, ATP11C, BCL2A1, CACUL1, CCL14, CCNG2, CDK11B, DCP1A, DIPK1B, EVC, EXO5, GTF2F1, HDAC6, ICAM3, INTS1, KIAA1549, LDLRAD2, MAP3K5, MARK1, MS4A1, MYLIP, NHS, NRBP2, PAK2, PCDHGC3, PEX10, PGAP2, PICALM, PIGM, PIK3AP1, PLD6, POLG2, PPIP5K1, PPP1R16B, PRF1, PSEN2, RRAGA, SELENOW, SEPTIN9, SLC48A1, SMAD2, SOCS5, SPIB, SRCAP, TBL1X, TGIF2, TMEM144, TMEM53, TNFRSF11A, TSPAN18, USPL1, VAV3, VDR, VPS45, WDR49, ZNF613
Column: Supplementary_Data2.pdf-313-ANAPC2

Genes (59): AGPAT5, ANAPC4, ANKRD36C, ARMC6, ATAT1, ATP6AP2, BMPR1A, CCR7, CELSR2, CPSF3, DCXR, DHRSX, DNM1, EGR3, FAXC, FBXO8, FLII, GMPPA, HHAT, HOXB8, ITIH5, KCTD2, KIF5B, MARCKSL1, MEX3D, MIER3, MMGT1, MNT, MYO1B, MYO1G, NDUFA10, NETO2, NSMCE4A, OGFOD3, OSBP2, PRKD3, PVR, RAB43, RANGRF, RBP4, RYBP, SELL, SETDB1, SGIP1, SH3BGRL2, SLC25A28, SP2, SRGAP3, TAPBPL, TBC1D8B, TEN1, TIMM44, TMEM176A, TRMT44, TSPAN33, TUFM, UNK, UVRAG, ZNF182
Column: Supplementary_Data2.pdf-314-KCTD3

Genes (58): ACAD9, ADRB1, AP1S2, ARL8A, ARSL, ATM, ATXN1, BTRC, CD3G, CDC42SE2, CDYL2, COG2, COPS4, COTL1, DCLK1, DNAJC10, ELMOD3, ERMP1, FAAH2, FAIM, FBXL8, FBXO3, GALNT14, GGT1, GPANK1, GRB10, HEATR5B, HERC6, KHNYN, KMT5C, LILRA5, MBLAC2, ORAI3, P2RY13, PABPC1L, PDXK, PELO, PGGT1B, PKP4, PRKAR2A, PTGES, RARG, REM1, ROR1, SAYSD1, SMIM26, STX12, TMEM214, TRIM62, TRMT2B, TSSC4, USF1, XPNPEP1, ZC3HAV1L, ZFAND6, ZNF180, ZNF181, ZNF697
Column: Supplementary_Data2.pdf-315-COMMD6

Genes (59): AFMID, AOAH, CD247, CEPT1, CHTOP, CIAO2A, COL21A1, CYP39A1, DCAKD, DHX58, FBXO9, FGGY, FOXA2, FRMD6, GATAD1, GATAD2B, GNG2, GNPDA2, HECTD4, HEMK1, HS1BP3, KDR, LASP1, LIN7A, LRRC8D, MFSD6, NIPBL, NUP88, OLFML1, PHETA2, PIN1, PLCB2, PRDX3, PTGS1, PTPN7, PTPRO, RAD54L2, RNF138, RNF227, RNF39, ROBO3, SAR1A, SMG7, TMCC3, TMEM234, TNFAIP1, TOMM40L, TTC7A, UBE2O, URB2, VEZF1, WDR33, YBX1, ZEB1, ZNF324B, ZNF550, ZNF630, ZNF674, ZNF709
Column: Supplementary_Data2.pdf-316-PRAM1

Genes (58): ASB3, ATF4, ATG4C, BNIP2, BOLA1, CD79B, CDC42BPG, CMPK2, CRIP2, DCN, DDX60L, DEXI, EBLN2, FAABTP, FAM107A, FAM117A, FAM193A, GIMAP2, IKZF2, ILRUN, KCNC4, KIF3B, MAPKAPK2, METTL8, NDUFAF2, NSMAF, NUP50, OAS2, ODAD1, OSBP, P3H3, PPIL3, PRKCQ, PSMD14, QRICH1, RALGDS, RIMS3, RIPOR2, RNF180, SETD5, SHB, SHISAL1, SLC13A2, SMCR8, SPCS2, SPSB2, ST3GAL4, TEAD3, TMC8, TMEM255A, TRAF5, UBAC1, VPS50, ZNF33B, ZNF383, ZNF528, ZNF618, ZSCAN16
Column: Supplementary_Data2.pdf-317-TP53BP1

Genes (59): AARS2, ACACA, ACBD4, ACOT8, ANO8, ATG7, B3GALNT1, BBS9, C1QTNF2, CHD6, DTWD1, DYNLT3, EIF2S2, FAM50B, FRAT1, GATA5, GLRX, HOXB2, HOXD8, IFT54, IMP3, INF2, KDELR1, KLF12, LCMT1, LGALSL, LRRC14, LYPLA2, NDUFAF7, NKRF, NPIPB15, NSDHL, PAM, PCDH9, PKD2, PNPLA8, PPIL1, PPP2R5A, PRMT8, REEP2, RNF113A, SAP130, SDC2, SLC9A9, SMO, SNAP47, SP1, SPECC1L, STK32B, TBC1D25, THOC6, TMEM143, TPGS2, ZBTB24, ZNF135, ZNF45, ZNF616, ZNF691, ZNRF2
Column: Supplementary_Data2.pdf-318-FBXW4

Genes (59): AGAP9, ANKRD28, ARRDC2, CCNF, CD1C, CEP76, CHMP3, CLEC12A, EEPD1, EIF1B, ENTREP3, GAREM1, GDF5, GPR157, HPS5, IPO4, KLF11, LYSMD3, MAP2, MCOLN1, MDP1, MEA1, MFAP1, MIPEP, MTHFR, MYNN, NDUFA6, NPAS3, PBDC1, PCNT, PGBD1, PLA2G15, PLAA, POLI, PPARA, RASAL3, RGS4, RUBCNL, SCGB2A1, SEC14L3, SINHCAF, SLC9A5, SNN, SSPN, STK32A, TCEAL7, TMEM86B, TPRG1L, TRAPPC14, TRIM27, UNC13D, VMO1, ZC3H7A, ZCWPW1, ZFP41, ZNF142, ZNF197, ZNF761, ZSWIM6
Column: Supplementary_Data2.pdf-319-LRATD2

Genes (59): ALPK1, ARVCF, ASB2, ATP7A, CCRL2, CD22, CERS6, CORO1B, DCTN4, DHX36, DNM1L, DYM, DYRK3, EHD2, FYRD1, GNPAT, GPRASP1, GPSM2, GSDME, GTPBP3, HSPA12B, HYAL1, INTS14, KDELR3, LPIN2, MSH3, NIT1, NRDC, NUDT2, NUDT6, OTUD5, PCLO, PDCL, PFDN6, PGM2, PIP4K2C, PLEKHA1, POLR1G, POU2F3, PRKCB, PTGER1, RNF11, RNF146, RPAIN, RTN4RL1, SATB1, SCRN3, SERPINB8, SMC3, SMPD4, SP140L, TMEM109, TMEM127, TMEM91, TRMT9B, UGP2, USP21, ZNF366, ZNF792
Column: Supplementary_Data2.pdf-320-SNRNP200

Genes (58): ABCD4, ABHD15, ABLIM2, ACVR1, AGPS, APBB3, AQR, ARHGAP22, BLACAT1, CCDC66, CCL24, CDS1, CFAP97, CHRNB1, CNN2, CSDE1, DDA1, DGKQ, DHX38, DHX8, EPHA10, ERFL, HK3, LRCH1, LRCH2, LSM11, MAP3K4, MEAK7, MIER1, MSTO1, MTF1, NME6, P2RY1, PLAGL1, PTPN21, RAB4A, RARRES1, RBM45, RNF144A, SEMA3E, SHLD1, SHQ1, SIGIRR, SLC25A12, SLC2A13, SLC37A2, STMN1, TAS2R14, THOP1, THSD1, TRAPPC10, TSPAN11, UTP11, VTN, ZC3H3, ZNF266, ZNF780A, ZSCAN26
Column: Supplementary_Data2.pdf-321-LATS2

Genes (59): ABI1, ADA, AGL, ARMH1, B4GALT7, BIRC6, C1QTNF6, CD28, CERS2, CHST3, CNKSR3, DCPS, DDR2, DDX60, DENND6B, EFNB3, FCSK, FECH, GCC1, GPR52, HACE1, HVCN1, ICAM2, IDH3G, IL2RB, KIAA0513, KLC2, KPTN, LPAR6, LYL1, MAP1LC3C, MTG2, NCKAP5L, PARD3B, PARD6G, PGS1, PHETA1, PHF11, PLCD1, POLD3, PTDSS2, RAP1A, RHBDD1, RIC8A, SAMD14, SCLY, SEMA6D, SFMBT2, SLAMF7, SPNS3, SRPX2, STOX2, TAPT1, TLR7, TMCC1, TTC22, WAS, XPO4, ZFYVE26
Column: Supplementary_Data2.pdf-322-DUSP8

Genes (59): ABCA2, ABHD17B, AGFG1, BTF3, CCNT2, CELF6, CIDEB, CPNE5, CRTC3, CTNNA1, DHX33, DVL3, FAM111A, FBXO21, GUCY1B1, HAT1, HERC2, HOXB5, HPF1, KLF16, LARP7, LGALS2, LZTFL1, MAP9, NAGS, NCS1, NHLRC2, P4HTM, PARS2, PEAR1, PENK, PEX14, PGR, PIKFYVE, PLCD3, POLL, PPM1H, RAI2, RASL10B, RETN, RHOG, RNF25, SELP, SEMA4D, SLC10A3, SPACA6, SSRP1, THNSL2, TM2D3, TM6SF1, TNFRSF4, TNRC18, TRAF3, TRAF7, TRAPPC11, TSPAN3, VSTM4, WASHC2A, WWTR1
Column: Supplementary_Data2.pdf-323-FBXO44

Genes (59): ABRAXAS1, ACP6, ACTR3B, AJM1, ARHGEF12, ARMC5, ARPP19, ATG2B, ATR, BCKDK, BPGM, BTBD1, CCDC117, CCDC57, CCDC93, CD209, CHIC2, CNPY3, DDOST, DNM3, EXOSC10, FAM149A, FBH1, FMN1, GDI2, HDDC3, KANSL1L, KDM8, MT1E, NDUFV3, NPHP4, OAS1, OGA, PADI2, PIK3R4, PLBD2, PRKACB, RARB, RNF168, RNF24, SCAPER, SGTB, SPRY3, STX2, SYTL2, TIGD6, TKFC, TMEM141, TMEM175, TPK1, TSPYL4, UBQLN1, UBR3, UNC5C, USP32, ZMAT2, ZMYM5, ZNF549, ZNF593
Column: Supplementary_Data2.pdf-324-BRWD3

Genes (59): ANGPTL1, ASXL1, BFAR, BGLAP, BPNT1, BRD10, CABCOCO1, CCDC91, CCM2L, CDC50A, CKAP4, DNAJC16, EMG1, EXT1, FBXO32, FKBP10, FRS2, FUNDC2, GLS2, GMPR, GNG5, HEATR6, HIRIP3, LATS1, LRRC25, LY96, METAP2, MICAL3, MST1, NCKIPSD, NDRG2, NFE2L1, PDP2, PFDN5, PON1, PPP4R2, RRM2B, SEC16A, SERPINB6, SETD4, SLA2, SLC17A5, SLC35A5, SLC45A3, SPIN2B, SSTR1, TAF6L, TMA16, TRABD2B, TTC21A, TULP4, TXNRD2, USO1, UTP25, YJU2, YRDC, ZNF384, ZNF517, ZNF619
Column: Supplementary_Data2.pdf-325-BBS4

Genes (59): ADAMTS12, ADGRG2, AGO4, AP1S3, ARHGEF25, ATP5MF, ATXN2L, BAG2, BMP7, C1R, CAPN3, CASP7, CD164L2, CDHR3, CUBN, DCTD, DIS3, DNAJB4, EFHC1, ENPP2, FMC1, GFOD1, IL18, IL7, JADE2, JARID2, MC5R, MPHOSPH8, N4BP2, NAA80, NAALADL1, NCLN, NEGR1, NRROS, NT5DC1, PCDHB7, PIAS1, PIAS2, PRELID1, PRKX, PRPS2, QTRT1, RASGRP3, RBMS1, RHOH, RINL, RSPH1, SEC24A, SKIC8, SLC16A6, SLC4A7, SMARCA4, TESK1, TET3, UPF3B, VHL, WWC2, ZNF497, ZNF747
Column: Supplementary_Data2.pdf-326-CLEC2D

Genes (59): ABCA6, ACKR3, ACTL6A, ACVR2B, AHCTF1, ALDH2, ARHGAP29, ARV1, BIRC7, DCHS2, DHFR, ENDOD1, ERCC3, FHIP2A, GLA, GNB5, GRIN3B, GRIPAP1, HFM1, HHEX, HSPH1, INAFM2, INCA1, KLHL26, KLK13, MLKL, NACAD, NCOA5, NUDT17, PCNA, PNMA8B, POPDC2, PPP6R3, PTCH2, PTGFRN, RANBP9, RBMS3, RMND1, RNF103, SEPTIN11, SH3BP5, SLC35F6, SLC38A9, SMAD4, SMPD1, SNRNP40, SPTB, STAM, TCEA1, TLE3, TMEM128, TMEM268, TNNC1, TRIM3, TUBE1, USP4, VAC14, ZNF835, ZNHIT2
Column: Supplementary_Data2.pdf-327-ZNF263

Genes (57): ACAA2, AEN, AKIRIN1, ALS2CL, ANKMY1, ATIC, CA12, CCDC146, CDC73, COQ10B, CXXC5, CYB561, DAPP1, DDX18, DOHH, DTX1, ELMO3, ERCC6, FAM78A, HRAS, IFI27L2, ITGA11, JADE3, KCTD7, KDM5A, KRR1, LILRA2, LRBA, LSM4, LZTS1, MAN2A1, MCM6, MED11, MFSD1, MOSMO, MPRIP, MTX3, MX1, POLR3A, SLC1A3, SLC2A11, SLC37A1, SLC39A14, SNCG, SNX8, SRD5A1, TMEM138, TVP23B, UBAP2, UTP15, WDSUB1, ZC3H12D, ZFHX3, ZKSCAN4, ZNF227, ZNF570, ZNF641
Column: Supplementary_Data2.pdf-328-IMPA1

Genes (58): AP3S2, APPBP2, ARHGAP10, ARSG, ASNSD1, BTBD6, CALHM6, CASKIN1, CD109, CD55, COX15, CREB3L4, CSGALNACT2, CSTB, CTBS, DEPDC5, DHODH, DNMT3A, ELAC1, ERLIN2, FAM184B, FAM3C, FASTKD1, FHIP1B, FPGT, HLA-DOA, KIF16B, KLHL36, KSR1, LPCAT2, MCMBP, OLFM2, OVCH1, PABIR2, PCNX1, PCTP, PDPK1, PET117, PIAS4, PIGL, PLPPR4, PTPRA, RAB15, RAP2A, RBBP8, RBM10, RSF1, SAFB, SMIM12, TENT4A, TLR1, TRAPPC1, TRAPPC2, UNG, VILL, ZNF124, ZNF319, ZNF329
Column: Supplementary_Data2.pdf-329-PLPPR2

Genes (59): APLNR, ARHGAP15, ARMCX4, ATL3, BMPR1B, CBLL1, CCDC134, CD5, CNOT8, DNAJC30, DOK5, DYNC1H1, EHD1, F10, FAM133B, FCRL1, FLCN, FUNDC1, GRIP1, GTF2H1, GTPBP2, HAS2, HNRNPUL2, HOXD4, IP6K2, JUP, KIFAP3, LCMT2, LRFN3, LRP11, LRRC49, LUZP2, MATCAP2, MICU2, NCOA2, NIPA1, PARP15, PCSK1N, PDE3B, PLA1A, POLR1D, POU2F1, QPCTL, RFX3, RRM1, SEC11A, SERINC1, SIGLEC7, SKIL, SLC35D4, STYXL1, TLR8, TMBIM1, TMEM240, TRIP4, TTYH2, VAMP4, ZNF275, ZNF415
Column: Supplementary_Data2.pdf-330-SLC25A29

Genes (60): ATP11B, C5AR2, CC2D1A, CCDC32, CHID1, CRACDL, DPH5, EDC3, ELMOD2, FBRS, FBXO28, GAB3, GBE1, GCNT4, GNE, GNGT2, GPR27, GUK1, HDAC7, ITGB5, KDM1B, LEPR, MAL, MAML1, MAP3K10, MID2, MORC3, MPDU1, NGF, NPR2, ORC5, P2RX1, PAPPA, PSMB2, PSMD13, PTPN22, RIC1, S100A4, SDF2, SEMA3G, SRPX, STARD3NL, TAF8, TAS2R31, TM7SF2, TMEM88, TMUB2, TP53I13, TRAF6, TRAPPC8, UNC50, USP38, VAV2, WDPCP, YIPF1, ZC3H15, ZNF337, ZNF565, ZNF598, ZNHIT6
Column: Supplementary_Data2.pdf-331-ZC3H12C

Genes (59): ARHGEF7, B4GALT1, BSPRY, C2CD3, CARNS1, CAST, CDC40, CLTB, CNTNAP1, CROT, DCP2, DRC11, EBF1, EIF2AK4, ELOVL1, ETAA1, EXOC3, FAM162B, FANCF, GATD1, GGT5, GID4, GLCE, HAVCR2, HEXIM2, KCTD14, LCORL, LILRB5, LTB, LYPLAL1, MAP3K21, METTL14, MINDY4, MOCS1, MRS2, MTIF3, NOC3L, OLFML2A, PFN2, RAB33B, RNF207, RNF6, ROCK2, RRP8, SEMA3A, SESN2, SFXN3, SLC16A4, SLC25A45, SLC36A4, SMARCD2, SNRNP35, TGDS, THSD7B, TNNI3K, TRIB1, XPO5, ZBTB42, ZNF844
Column: Supplementary_Data2.pdf-332-GYG1

Genes (59): ACTR1A, ADCY6, ADRA1B, ADRA2A, ADTRP, AFG2B, ASB7, ATMIN, BMP5, CAMK4, CPNE3, CPQ, DENND4A, DUSP14, ERVK3-1, FAM180A, FGD4, FKBPL, GPBP1L1, GPR176, HES4, HLF, IGFLR1, INPP5B, IQCC, IQGAP1, JMJD7, MGME1, MPZ, MSLN, NAF1, NDUFA11, NR1D1, NRARP, NRF1, PIH1D1, PLCL2, POU3F1, RB1CC1, REX1BD, REXO4, RUNDC1, RYR2, SEMA4B, SLC35E4, SLK, SNX5, SPRYD4, TCL1A, THAP4, TMUB1, TSLIG3C, TSPAN9, USP42, USP9X, VPS37C, ZNF500, ZNF577, ZSCAN23
Column: Supplementary_Data2.pdf-333-GPR155

Genes (60): AAAS, ABCE1, ADPRHL1, AGK, ALAS1, ALDH3B1, ANGEL1, BTD, CHPF, CNTRL, CPSF7, CRYZL1, CYS1, DERA, DHRS13, FAM168B, FARP2, FEZ2, FHIT, FXYD5, GFOD2, GLI2, GPATCH8, HDLBP, HSPB8, HSPBAP1, HTATSF1, IFFO2, INKA2, INO80C, LDB1, MAN1A1, MIOS, MVB12B, PDCD2, PFKM, PPP2R5D, PRR5, RAD51D, RNF216, SCP2, SCRN1, SLAMF6, SLC35D1, SMG6, SPIN3, STK38, TAS2R13, TET1, THUMPD3, TLR4, TMEM69, TOM1L1, TRIM34, TTL, UMPS, VBP1, WASHC4, ZNF473, ZNF671
Column: Supplementary_Data2.pdf-334-HELB

Genes (59): ABCD2, ABHD18, ADGRE3, AP1AR, AP1M2, CDK5R1, CLMN, CPAMD8, CPLANE1, CRAT, DRAM2, ERBB4, FAM174C, GLRB, GNPTAB, HOXB3, IER5L, IGFBP6, IL15, IPO11, ITFG2, KDM4A, KIAA0753, LIPT1, LRPPRC, LSM8, MAP1A, MKRN2, MSL1, NAA35, NGFR, OSBPL7, PACRGL, PDE1B, PDE9A, PLEKHN1, POLR1F, PRR3, PYROXD1, RFFL, RHBDL2, SCAMP3, SEC31A, SEL1L, SF3B4, SLC41A3, SURF6, SUSD3, TADA1, TIGIT, TRIM54, TWIST2, WSB2, WWP1, ZBTB8A, ZNF175, ZNF234, ZNF484, ZSWIM4
Column: Supplementary_Data2.pdf-335-FGF2

Genes (53): AEBP1, ANGPTL2, ANGPTL4, BACE1, BAMBI, BGN, BLOC1S3, C4BPA, C7, CASK, CCN2, CDH5, COL4A1, COL4A2, CRISPLD2, CTSH, DEPP1, EEF1G, EEF2, ELN, EVC2, FAM167B, FBLN5, FTL, HDHD5, IGFBP6, IGFBP7, ITGB6, KCNJ15, LAMB1, LOX, LTBP2, LUM, MGP, MYH10, NID1, NOP53, PDS5A, PFKFB3, PKIG, PODN, PPP4R4, PRR36, SELENOP, SERPINE1, SFRP4, SH2B2, SLC34A2, SPARC, THBS1, TIMP1, VWF, ZNF350
Column: Supplementary_Data2.pdf-336-ZKSCAN5

Genes (55): ACTA2, ADAMTS4, ADAMTSL2, ATOH8, C5, CALD1, CD44, CLDN5, COL10A1, COL15A1, COL5A2, DBI, DCN, ENPP2, ETS2, FILIP1, FMOD, FTH1, GDF15, GGT5, GJA1, GUCY1A2, HOPX, HSD17B11, HSPG2, INSR, ITGBL1, KCNJ2, LMCD1, LTBP1, MCAM, MFAP4, MTRR, MYL9, NBL1, NR2F1, PDGFRA, PDGFRB, PGF, PPP1R14A, PRELP, PREX2, PRKG1, RCAN2, SERPINA1, SFTPB, SHANK3, SPRY1, SSC5D, TAGLN, TBX2, TCF21, TFPI, THY1, TMSB4X
Column: Supplementary_Data2.pdf-337-aGADD45B

Genes (59): AFAP1L1, ANPEP, APBB2, APLN, AQP1, CACNA2D2, CAVIN1, CCNI, CD34, CD93, CDH11, CHST1, CISH, COL5A1, CPXM2, CRLF1, CTSE, DAB2, DKK3, EGFL7, EMILIN1, ENG, ESAM, ESM1, FAM43A, FKBP10, FSTL1, GAS6, GEM, GPX3, GPX4, HTRA1, IFITM2, ITGA9, KIF26B, LAMA2, LRRC32, LY6H, MAMDC2, MEGF6, MXRA8, NFIX, OLFML3, PMP22, PRG4, PTPN13, RAP1GAP, RGCC, RGS16, RGS3, RHOBTB2, SLC2A3, SPARCL1, SPSB1, SUSD2, THBS2, TNFRSF19, UBA52, ZFP36L1
Column: Supplementary_Data2.pdf-338-CTSF

Genes (58): ABHD17C, ANTXR1, ARHGEF15, CAV1, CAV2, CCL2, CCN5, CCND1, CD200, COL16A1, COL3A1, COL6A3, COL8A1, COMMD6, CRIM1, CYBRD1, CYP4B1, DHCR24, EHD2, F2R, FAM174B, GNG11, GPRC5B, HEYL, HIGD1B, HMCN1, HSD17B6, ICAM1, ID4, IER3, IFITM3, IGFBP3, INHBA, INSYN1, LAMA4, LBH, LHFPL6, MFAP2, MMP2, MYLK, NDNF, NPC2, NR1H2, NUCB1, PCSK5, PLXDC1, PMEPA1, PPDPF, PRND, ROBO4, SERPING1, SGCA, SOX7, SPINK1, SPNS2, SPRY4, SSR2, ZNF609
Column: Supplementary_Data2.pdf-339-NNMT

Genes (59): ACKR3, ADAMTS12, AGPAT2, AQP3, AQP5, ASPN, CAT, CAVIN2, CCDC80, CCL14, CD302, CIB1, CLEC14A, COL14A1, CPB2, DIPK2B, DLL4, DOK4, DPT, ECM2, FBLN1, FBN1, FKBP1A, FRZB, GAS7, GRK5, HSPB6, IGFBP4, INHBB, ITGA5, ITPR1, KCNJ8, LOXL1, MESP1, MOXD1, NINJ1, NPR3, OLFM2, PDGFB, PDZD2, PEG10, PLAAT3, POLB, RAPGEF5, RBPMS, RCAN1, RGS5, SLC47A1, SLIT3, SOCS5, SPON1, SULF1, SVEP1, TBX4, TSPAN7, UACA, UNC5B, VGLL3, WWTR1
Column: Supplementary_Data2.pdf-340-ARRDC3

Genes (58): ABHD14A, ACVRL1, ADAMTS2, ADAMTS7, ADAMTS9, ADGRA2, BCL3, CCN1, COL4A3, COL6A2, CRYAB, DIPK1B, DOCK4, EEF1B2, FGF7, FGFR1, FURIN, FZD6, GXYLT2, ITGB5, LRP1, MFSD2A, NHSL1, NKD2, NR2F2, NREP, OLFML2A, OLFML2B, PALM2AKAP2, PAMR1, PCDH12, PDE8A, PID1, POSTN, PPP1R1B, PRKAA1, PRSS23, PTPRM, RHOJ, RNASE1, RUFY3, SELENOM, SEMA6B, SERPINF1, SHROOM4, SLC1A5, SLC26A9, SLC38A2, SLIT2, SSH1, TCF7L1, TM4SF18, TMEM37, TNS1, TNS2, TPM1, ZFP36L2, ZNF532
Column: Supplementary_Data2.pdf-341-TNXB

Genes (58): ABLIM3, ATP6V0E1, BCL6, BMP2, CDC50A, CEBPD, COPS2, CYP39A1, DENND2A, DUOX1, ERG, ETS1, FERMT2, GATA6, GPIHBP1, HGF, IGFBP5, IMPA2, ITGA1, ITGA2, JAM3, KIFC3, KLB, KLF10, LTBP4, MGLL, MMRN2, MT1E, MTUS1, NETO2, NFIL3, NRARP, NUDT9, NUPR1, OAZ1, OAZ2, PDGFA, PLAC9, PODXL, PTP4A3, PTPRB, PTPRG, PXDN, RABAC1, RASGRF1, RGMA, SCN7A, SHISA3, SPG21, SPTLC3, SYNPO, TBX5, TGFB1I1, TMEM98, TOM1, TRAK2, ZDHHC3, ZNF460
Column: Supplementary_Data2.pdf-342-ECSCR

Genes (60): ABHD2, ABLIM1, ANGPT2, ANKRD10, ANO1, ARL4C, BCAT2, BMP3, C1QTNF1, CD55, CDKN1A, CHSY1, COX7A1, COX7A2L, CRB3, CTDSPL, CTHRC1, CYB5R3, EIF4B, ENTREP1, ERRFI1, ETV1, FAT4, FBXO25, FCHSD2, GDPD5, HABP2, IDH2, ITPRIP, LAMTOR1, LHX6, MCFD2, MPRIP, NEGR1, NOTCH4, NPDC1, PDE4A, PLA2G10, POLR2L, PRKD1, PTGIR, PTGIS, PTMS, RAB11FIP3, RNASE4, SCTR, SEMA4B, SLAIN1, SLC41A1, STAB1, STK32A, TAMALIN, TCF4, TMEM59L, TNNC1, UBA1, UBTD1, VEGFD, ZCCHC14, ZCCHC24
Column: Supplementary_Data2.pdf-343-PLPPR2

Genes (59): ABCC9, ADGRL2, AKAP12, AP2S1, BCL6B, CFI, CHST2, COL4A5, COL5A3, COLEC12, CREB3L1, DACT3, DLC1, EFCAB14, FMO3, FRAS1, FRMD6, GPD1L, HAS2, HEG1, HEPH, HOMER2, HOXD9, ILK, INPP5A, KANK2, KANK3, MATN3, MEGF11, MEIS1, MFHAS1, MRC2, MS4A6A, MYL12B, NCAM2, ORM1, PAPSS2, PCGF2, PEBP4, PIGR, PLEKHA4, PLVAP, PPP1R3C, RBMS3, RBP1, RCN3, RND1, SCN4B, SDC4, SEPTIN10, SFTA2, SGCB, SLC46A2, SORBS1, SOS1, SPIRE1, STC1, SYDE1, TEAD1
Column: Supplementary_Data2.pdf-344-SORBS2

Genes (59): AGER, AKR1C1, ANOS1, AP2M1, APLP2, ARHGEF12, ASRGL1, BEX4, CHRDL1, CLEC16A, CNN2, CPQ, CRTAC1, CUL3, DCHS1, DDIT4, DPP4, EFEMP1, EPAS1, FAM168A, FLRT3, FOXI3, GRB7, HAS3, ID3, IER2, IL6ST, ISLR, KCNK1, KCNS3, KLF15, LAMC1, LAPTM4B, LSM2, MAGI3, MAP2K1, MAP3K14, MCOLN3, MT2A, MTSS2, NEDD9, NINJ2, P3H2, PCBD1, PEAR1, PECAM1, PLCE1, PPP1R3B, PXDC1, RAPGEF3, RXRB, SEPTIN5, SKIL, SLC22A23, SLC2A8, SLC39A14, TLR2, TMPRSS2, UBL3
Column: Supplementary_Data2.pdf-345-CXCL12

Genes (59): ACSM3, ADGRL4, ADM, ARG2, ARID5B, ARNT, ATF2, CADM1, CAPN13, CPM, DOCK6, DPYSL2, EBF4, EDNRA, ELOA, EPN2, ERF, EXOC3L2, FBXL7, FNDC4, FOSL2, FXYD5, GABBR1, GAS1, GJA4, GNAS, GPR160, HADHA, HSDL2, HYAL2, ID1, ITGAV, LAMP1, LAMTOR3, LURAP1L, MACF1, MSLN, MYO1B, NAV1, PALM, PHACTR1, RCN2, RGS2, ROBO2, SCAI, SEPTIN4, SEPTIN8, SLC16A10, SPACA6, SPTBN1, STBD1, STEAP3, TEX2, TIMP2, ULK2, UNC45A, VEZF1, VWA1, WNT7B
Column: Supplementary_Data2.pdf-346-SLC43A1

Genes (57): ACKR1, ADCY4, ANKH, AOC3, ATP5F1D, C2CD4A, CA12, CCDC85B, CD151, CDC27, CEMIP2, CFD, CLIP3, CRYL1, DPEP1, EFNB1, EIF2AK1, EIF4G2, ELOVL5, GASK1B, HDGFL3, HOOK2, HOXD4, INAFM1, KDR, KIRREL1, LAMC3, NPNT, NR5A2, OGN, P3H3, PDLIM2, PLIN5, POLR2C, PPFIBP1, PRRX1, RCL1, RNF8, ROS1, SERBP1, SETBP1, SLC24A3, SLC38A1, SLC43A3, SLC5A3, ST3GAL4, TCIM, TINAGL1, TIPE1, TLE5, TMEM204, TMEM238, TMEM9B, TRIP10, TTC28, UBE2K, ZYG11B
Column: Supplementary_Data2.pdf-347-ADGRF5

Genes (59): ACOX2, ADH5, ARAP3, BACE2, BLOC1S1, C1R, CD81, CNN1, CZIB, DBP, DMPK, EFS, ERN1, FADS1, FAM114A1, FEZ1, FOXO1, FRMD4B, FZD4, GDF10, GFRA1, GNG2, GPC5, GYPC, IGFBP2, IL1R1, IMPDH2, IRX6, ITGA11, KTN1, LRP5, MAP1LC3A, MBIP, MMRN1, MTSS1, PEAK1, PFKFB2, PHLDB2, PLXDC2, PPP1R15A, PRDM6, PRSS12, RFTN1, S1PR2, SCP2, SGCE, SLC25A27, SLC25A36, SPON2, TACC1, THRA, TIMP3, TJP1, TMEM160, TMEM214, TSPAN13, VLDLR, XPR1, ZFYVE9
Column: Supplementary_Data2.pdf-348-GJA5

Genes (59): ABCA8, AHNAK, ALDH3A2, ATE1, AUTS2, CABLES1, CCL21, CD24, CEBPA, CLEC11A, CLIC4, CLPP, COL4A4, DEAF1, DUSP6, EHD4, FAM174C, FNBP4, FSCN1, GADD45A, GPC3, HABP4, HERC1, HLF, HNRNPUL2, HPN, IL17RE, ITGB1BP1, KIDINS220, NAA50, NOS3, NRP1, PDE1A, PHLDA1, PIM1, PLOD1, PXMP4, RALGAPA1, RASL12, RFLNB, RTN4RL2, SCARB2, SGIP1, SIN3A, SLC22A17, SMOC2, SOCS2, ST3GAL2, TCF12, TMEM163, TMEM41A, TMEM54, TNFRSF11B, TSPAN2, UBL5, UBXN1, VEGFB, ZDHHC21, ZFHX3
Column: Supplementary_Data2.pdf-349-TLNRD1

Genes (60): AGL, AKT3, ANXA2, ANXA4, ATP1B1, BACE1, BCAR1, CACHD1, CACNA1H, CDC42EP1, CRTAP, CSPG4, CST1, DACT2, EIF2S3, EOGT, ESYT3, GLT8D2, GNPDA2, GRB14, GRPEL2, KANSL1, LGMN, LIN9, MLXIP, MOAP1, MSN, MTMR12, MYH9, NES, NFIB, NPAS2, PCDH18, PDE2A, PDE3A, PGS1, PITHD1, PLA2G12A, PLK3, PRNP, PTPN3, RAB34, RHOQ, SERP1, SF3B6, SH2D3C, SHROOM3, SIRAL1, SLC20A2, ST7, TEAD2, TIE1, TMEM125, TOMM7, TSHZ1, WDR1, WSCD1, YTHDF1, ZNF106, ZYX
Column: Supplementary_Data2.pdf-350-USP14

Genes (30): ADAMTS8, AP3S2, ATP2C1, BCL7A, CD248, DCBLD1, DCTN1, DSTN, EXOSC7, FBN3, FYCO1, IVNS1ABP, KIAA1958, MAST2, MBNL1, MTIF3, PDZD8, PFDN5, PLA2G1B, PPP2R2A, RIN2, SAE1, SOBP, SOX18, TFCP2L1, TNFAIP1, TTC21B, VKORC1, WDFY3, ZNF513
Column: Supplementary_Data2.pdf-351-OXA1L

Paper: PMC12486367 (part 6 of 9)
